Paper: PMC4443552
Gene lists read by software from the paper's tables and supplementary files (Rummagene). Names were converted to human gene symbols, whatever the organism studied; row order is not kept.

Column: 13148_2015_Article_88.nxml--Unnamed_1
Caption: The two top CpG sites, cg2**4**  Characteristics of significant CpG sitesGeneTERTSARSGNGT2SMG6SKITOM1L2SIPA1MRASCDKN1ALRRC2FESRPH3A
Genes (11): FES, TOM1L2, TERT, SMG6, SKI, GNGT2, MRAS, RPH3A, CDKN1A, LRRC2, SIPA1

Column: 13148_2015_88_MOESM1_ESM.xlsx-Table_S1-Unnamed_3
Genes (78): PDGFRA, SERPINH1, DCPS, ARHGAP26, PCNX3, COL4A4, NME7, HIP1, STN1, USP53, CYP46A1, CAMSAP2, ATP2B1, LPA, NUGGC, SLC22A3, PPP2R3A, ANKS1A, TERT, CUX2, MYBPHL, SMARCA4, ARVCF, NBEAL1, PLPP3, SH2B3, LPL, ACSS2, COL4A2, PARP12, IL6R, LY86, MAP3K7CL, PECAM1, JAZF1, TNS1, TCF21, SNX10, LRRC2, COG5, SCARB1, SKI, ABCG8, AKAP13, NOA1, LMOD1, LIPA, JCAD, MAP4, MRAS, DRC3, KCNK5, UBTF, MIA3, HHIPL1, HNF1A, COL4A1, SPC24, FES, ZC3HC1, FURIN, RPH3A, RND3, UBE2Z, CA10, SWAP70, FLT1, PLEKHG1, HDAC9, PHACTR1, SLC22A4, SMG6, PLG, TOMM40, BMP1, SLCO1B1, BMPR1A, GUCY1A1

Column: 13148_2015_88_MOESM1_ESM.xlsx-Table_S3-Unnamed_1
Genes (9): OAS1, CDKN1A, TOM1L2, FES, SMG6, RPH3A, SKI, GNGT2, SIPA1
